Paper: PMC2667165
Gene lists read by software from the paper's tables and supplementary files (Rummagene). Names were converted to human gene symbols, whatever the organism studied; row order is not kept.

Column: 1465-9921-10-20-S1.xls-Tabelle1-Additional_file_1_-_Antigens_in_frame_with_AUC_values_0_3_and_0_7
Caption: The best clone (AUC = 0.**1**)  Additional file 1Antigens in frame with AUC values < 0.3 and > 0.7. This table summarizes information on all in frame clones with AUC values lower than 0.3 and higher than 0.7  Click here for file
Genes (58): ATP9A, RPS27A, ANP32A, RPS6, CDC42BPB, SNRPC, KLC1, GAREM2, GAREM1, RRP1, HYAL3, HNRNPDL, ZNF346, MCM3, SLC35F1, PDE4DIP, RPA3, VIM, CIAPIN1, SON, TUBB2A, SLU7, YBX1, RPL6, RNF187, CENPB, MRGBP, EIF1, NME2, STMN4, MORF4L1, MBTPS1, KIFBP, ZBTB18, RPS2, STUB1, ZNF835, PRG2, HSPD1, SORBS2, CCNL2, RPL37, CCDC174, RPL23A, PTBP1, CAMK1D, ADGRL1, ATG13, MAZ, TSPAN7, ERP29, GTF2B, FASTKD4, TRAF4, CD320, HMGN1, RPL35, BTBD7
